Gene lists read by software from the paper's tables and supplementary files (Rummagene). Names were converted to human gene symbols, whatever the organism studied; row order is not kept.

Genes (16): SLC12A5 AKT2 ASCL1 SYT1 EGFR DCX DLL3 NES CHI3L1 OLIG2 GABRA1 FOXO3 NEFL TIMP1 TGFB1 CD44
Column: 13287_2021_2175_MOESM1_ESM.doc-0-Correlated_Gene; 13287_2021_2175_MOESM1_ESM.doc-2-Correlated_Gene
Caption: First, we analyzed the expression of three isoforms of ZDHHC**1**  Additional file 1: Table S1. Co-relationship between ZDHHC15 and GBM subtype markers in The Cancer Genome Atlas database. Table S2. Co-relationship between ZDHHC15 and GBM subtype markers in The Gene Expression Profiling Interactive Analysis database

Paper: PMC7863430
